Paper: PMC9929446
Source: Rummagene, which extracts columns of genes from supplementary tables. Genes are given as human symbols even where the study used another organism, and not in the table's order.

Column: main.nxml--Gene_name
Caption: System (Roche, Basel, Switzerland). The primer sequences used in this study were displayed in **Table 1**  List of RT-qPCR primer sequences in this studyMMP3ReverseMMP13ADAMTS4COX-2GAPDH
Genes (5): ADAMTS4, GAPDH, MMP13, MMP3, PTGS2
